Paper: PMC10031949 (part 2 of 3)
Source: Rummagene, which extracts columns of genes from supplementary tables. Genes are given as human symbols even where the study used another organism, and not in the table's order.

Column: 12864_2023_9230_MOESM4_ESM.xlsx-protein_Day_28-Unnamed_1
Caption: Results of the global proteomic changes after irradiation with **4**  Additional file 4: Supplementary data table 4. Differentially expressed protein lists
Genes (599): AARS1, ABCE1, ABCF1, ABTB3, ACADM, ACOX3, ACSL6, ACTBL2, ACTC1, ADAM22, ADAMDEC1, ADCY6, ADD3, ADGRE5, ADGRG1, ADH5, AGPAT1, AIF1, AIM2, AIMP2, AKR1B1, ALAD, ALOX15, AMFR, ANGPT1, ANO6, ANP32B, ANXA1, ANXA11, ANXA4, ANXA5, AP1B1, AP1S1, APLP2, APOC2, APOE, APPL1, ARF6, ARHGAP27, ARHGEF2, ARL6IP5, ARMC8, ARRB2, ASAP2, ATAD1, ATE1, ATOX1, ATP5IF1, ATP6V1H, BCAM, BCAS2, BCL11B, BCL2L13, BCLAF1, BMP2K, BNIP3L, BOLA3, BOP1, BRD2, BSDC1, C9, CA13, CALCOCO1, CALCOCO2, CALD1, CAMK2D, CAMLG, CAPRIN1, CASP7, CAT, CAVIN2, CCDC183, CCDC93, CCDC9B, CCL5, CCNDBP1, CCT4, CD14, CD163, CD177, CD1C, CD38, CD4, CD40, CD44, CD5, CD81, CD8B, CDC42BPB, CENPC, CENPV, CETP, CFP, CHERP, CHID1, CHMP4B, CHST12, CLCC1, CLSTN1, CMTM5, CNN2, CNTRL, COA6, COA7, COG3, COMMD9, COPS3, COPS4, COX5A, CPNE3, CPOX, CPPED1, CPT1A, CR1, CR1L, CRIP1, CRP, CSDE1, CSNK2A1, CSRP1, CTPS1, CTSC, CTSG, CUL4A, CUTA, CXCL8, CYB5A, CYCS, CYP27A1, CYTH1, DBI, DCAF11, DCAF8, DCTN3, DCTN4, DDX42, DEK, DGLUCY, DKC1, DLG3, DLK1, DMTN, DNAH5, DNAJB4, DNAJC1, DNAJC5, DNTTIP2, DOP1B, DPEP2, DUT, DYNLT1, EDC4, EEF1B2, EEF1G, EFL1, EFNB1, EIF2A, EIF2B2, EIF2B3, EIF2B4, EIF2B5, EIF2S2, EIF3B, EIF3E, EIF3F, EIF3G, EIF3H, EIF3I, EIF3J, EIF3K, ELOA, ELOB, EMILIN1, ENOSF1, ENTPD1, EPB42, EPN1, EPN2, EPX, ERGIC2, ETF1, ETFDH, EXOC3L4, EXOSC3, EXPH5, F13A1, FAM120A, FAM3C, FAM78A, FARSA, FAU, FBL, FBLN1, FBLN2, FBN1, FDXR, FECH, FERMT3, FETUB, FKBP11, FLNB, FLNC, FMR1, FOXO3, FOXRED1, FSTL1, FTH1, GABARAPL2, GAK, GALK1, GAR1, GAS2L1, GATM, GBA2, GCA, GDE1, GIMAP1, GLA, GLRX5, GLUL, GMPPA, GNAQ, GNAZ, GNG11, GOLGA7, GOSR1, GP1BB, GP6, GRAMD4, GSTM2, GSTO1, GSTZ1, H1-10, H2AC21, HACD4, HACL2, HADHB, HDHD5, HEBP1, HECTD1, HINT2, HK1, HMGA1, HMGN1, HMGN4, HNRNPAB, HP, HPSE, HRG, HSPA9, HTRA2, HVCN1, IARS1, IFIT1, IGF2BP2, IGF2R, IL12RB2, IL16, IL17RA, IL1RAP, IMPA1, INF2, INTS5, IPO7, IRAG2, ISCA1, ISG15, ISYNA1, ITGA6, ITGAM, ITSN1, JCHAIN, KALRN, KCTD12, KEL, KIAA1671, KLHL36, KMT2A, KRT5, KYAT3, LAMA4, LAMB1, LAMC1, LAMP1, LARP1, LAS1L, LAT2, LCK, LCP2, LDAH, LGALS3BP, LIMD2, LONP1, LPIN2, LRP1, LRRC25, LRRC59, LRRC8A, LSM14A, LYZ, MACROH2A1, MAN2A1, MAOB, MAVS, MAZ, MCFD2, MCM7, MECP2, MEN1, METAP1, METAP2, MFSD2B, MFSD6, MGLL, MIF, MKI67, MKRN1, MMP9, MPDU1, MPL, MPO, MPZL1, MRPL19, MRPL38, MRPS17, MRPS25, MRPS28, MRPS9, MRRF, MS4A1, MTCH1, MTMR12, MYCBP2, MZT1, NAA15, NAP1L4, NCAM1, NCAPD2, NCAPG, NCAPH, NCEH1, NCF2, NCOR2, NDUFB7, NEGR1, NENF, NEXN, NFATC2, NFXL1, NFYA, NHEJ1, NHP2, NIBAN1, NMRAL1, NONO, NOP56, NOP58, NPC1, NPC2, NPL, NPM1, NPNT, NT5C1B, NUCKS1, NUDC, OAT, OGT, OLFM4, OLR1, OPTN, ORM1, OSBPL11, OSTC, OSTF1, PABPC4, PAFAH1B2, PARP1, PARVB, PAXBP1, PBRM1, PC, PCBP1, PCBP2, PCNA, PDCD11, PDCD4, PDCD6, PEA15, PEAR1, PEF1, PF4, PF4V1, PFDN5, PFN3, PGLYRP1, PGLYRP2, PHGDH, PIK3R1, PLBD1, PLCB4, PLEK, PLEKHA4, PLP2, PLVAP, PML, PNPLA6, POLR2D, PPA1, PPAN-P2RY11, PPOX, PREP, PRKG1, PROS1, PROSER2, PRXL2A, PSIP1, PSMB3, PSMB5, PSMC2, PSMD1, PSMD11, PSMD3, PSMD6, PSMF1, PSPC1, PTPA, PTTG1IP, PXN, PYCR1, PZP, QARS1, RAB3IL1, RABEP1, RAC1, RANBP10, RARS1, RCC1, RECK, RETREG2, RFTN1, RGS10, RHAG, RIDA, RNASE3, RNASE6, RNF144A, RNF213, RPH3A, RPIA, RPL17, RPL23, RPL31, RPL35A, RPL36, RPL7, RPS12, RPS14, RPS19, RPS21, RPS24, RPS27L, RPS4X, RPS4Y1, RPS5, RPSA, RRAS2, RRM1, RRP9, RSF1, RTN3, RUNX3, RUSF1, S100A8, SAA4, SASH3, SCARB2, SCIN, SCPEP1, SCUBE1, SCYL2, SDAD1, SEC24C, SEC63, SELENBP1, SELL, SEPTIN5, SERBP1, SERPINA1, SERPINA3, SERPINB10, SERPINB2, SERPINB9, SIGLEC11, SIGLEC9, SIT1, SKAP1, SLA2, SLC12A9, SLC18A2, SLC1A5, SLC25A24, SLC25A43, SLC33A1, SLC38A12, SLC39A11, SLC3A2, SLC43A3, SLC44A1, SLC67A1, SLFN14, SMNDC1, SNRPE, SNU13, SP3, SPARC, SPCS1, SPTB, SQSTM1, SRI, SRP68, SRP72, SRPRA, SRSF7, SSNA1, SSR1, STEAP3, STK38, STK4, STMN1, STOM, SUB1, SWAP70, TAPBPL, TARS1, TC2N, TCOF1, TF, TFAM, TFG, TFRC, THEM4, TIMM23, TLN2, TMCC2, TMCO1, TMEM11, TMEM164, TMEM184C, TMT1B, TMX4, TNFRSF10B, TNPO2, TPP1, TRAF3IP3, TRIM10, TRIM22, TRIM25, TRIM38, TRIM58, TRIP13, TRMT10C, TRPC6, TRPV2, TTC7B, UACA, UBAC2, UBE2O, UBE3A, UBR4, UBTF, UFM1, UROD, UROS, USP9X, UTP6, VARS1, VCAM1, VCAN, VNN1, VPS18, VPS33B, VWA8, WARS1, XPNPEP3, XRN1, YBX3, YIF1B, YLPM1, YME1L1, YTHDC1, YY1, ZC3HAV1, ZCCHC8, ZFR, ZFYVE1, ZNF22, ZNF512, ZNFX1, ZRANB2

Column: 12864_2023_9230_MOESM3_ESM.xlsx-Day3_genes-Symbol
Caption: in PANTHER database. The results of our analyses are listed (in Supplementary data table **3**)  Additional file 3: Supplementary data table 3. Differentially expressed genes by day
Genes (1700): A2M, A4GALT, ABCA7, ABCC1, ABCC3, ABCD1, ABCE1, ABI1, ABI3, ABLIM3, ACAA1, ACAA2, ACADVL, ACAP3, ACAT1, ACER2, ACKR2, ACOT13, ACRBP, ACSL4, ACSL6, ACSM3, ACSS2, ACTB, ACTL6A, ADAM15, ADAM17, ADAM28, ADAMTSL4, ADAP1, ADCY6, ADGRE2, ADGRE5, ADGRG6, ADM, AEBP1, AGAP1, AGO4, AHCY, AHCYL1, AHSP, AIG1, AKAP13, AKNA, AKT2, ALAS2, ALDH1L1, ALDH2, ALDH3B1, ALDH7A1, ALKBH7, ALOX5, ALPK1, AMFR, ANAPC16, ANK1, ANK3, ANKRD11, ANKRD13D, ANKRD22, ANKRD46, ANKRD6, ANPEP, ANTXR2, ANXA5, ANXA6, AP1B1, AP1S1, AP2A1, APAF1, APBA2, APBB3, APC2, APH1A, APLP2, APOBEC3C, APOBEC3G, APOBR, APOL2, APP, AQP1, AQP3, ARAP1, ARHGAP1, ARHGAP12, ARHGAP18, ARHGAP21, ARHGAP27, ARHGAP32, ARHGAP6, ARHGEF10L, ARHGEF11, ARHGEF17, ARHGEF6, ARID1A, ARL15, ARL3, ARL4A, ARL6, ARMC12, ARRB1, ARRDC2, ARSB, ASAH1, ASB2, ASCC2, ASCC3, ASCL2, ASF1A, ASF1B, ATF3, ATF7IP2, ATG13, ATG16L1, ATG4A, ATG7, ATG9A, ATL2, ATM, ATMIN, ATOH8, ATOX1, ATP10D, ATP13A1, ATP1B1, ATP5ME, ATP5MK, ATP6V0A1, ATP6V0D1, ATP6V0E2, ATP6V1A, ATP9B, ATXN1L, ATXN7, ATXN7L2, B3GNT8, B4GALT1, BABAM1, BACE2, BAIAP2L2, BANF1, BANK1, BANP, BARHL1, BAX, BAZ2A, BAZ2B, BBS5, BCCIP, BCKDHB, BCL11A, BCL2L1, BCL2L15, BCL7A, BEND5, BEND7, BEX2, BID, BIRC3, BLK, BLNK, BLVRB, BNIP2, BNIP3L, BOLA3, BORCS5, BPIFB4, BRIX1, BSG, BTF3, BTF3L4, BTLA, BTN3A2, C1D, C1QC, C1QTNF12, C2CD2L, C3AR1, C5AR1, C5AR2, CA11, CA2, CACYBP, CAMK1D, CAMK2G, CAMK4, CAMKK2, CAMTA2, CANT1, CAP1, CAPNS1, CARD9, CARHSP1, CATSPERG, CATSPERZ, CAVIN2, CBARP, CBX5, CC2D1A, CCDC106, CCDC134, CCDC154, CCDC183, CCDC30, CCDC6, CCDC88B, CCL1, CCM2, CCNB1, CCND2, CCND3, CCNI, CCNYL1, CCR1, CCR7, CD101, CD151, CD180, CD19, CD1C, CD200R1, CD22, CD226, CD300A, CD300C, CD300LF, CD40, CD46, CD70, CD72, CD79A, CD79B, CD82, CD8B, CD9, CDC42EP2, CDC50A, CDCA3, CDCA7L, CDH23, CDHR2, CDHR5, CDK1, CDKL1, CDKN1A, CDKN2B, CDKN3, CEACAM3, CEBPB, CEBPE, CENPL, CENPV, CEP104, CEP41, CEP44, CEP70, CFAP119, CFLAR, CFP, CFTR, CGA, CHD1L, CHEK2, CHFR, CHIT1, CISD1, CISH, CIZ1, CKAP4, CLCN4, CLCN5, CLDND1, CLEC1B, CLEC2B, CLEC4A, CLEC4G, CLEC9A, CLIC1, CLIC2, CLIC3, CLIP1, CLMN, CLN3, CLP1, CLPTM1, CLPX, CLU, CMC1, CMC2, CMTM5, CMTM8, CNDP2, CNIH1, CNIH2, CNN3, CNPPD1, CNPY3, CNTLN, COL4A4, COL9A2, COPS2, COPS5, CORO1B, COX11, COX6C, COX7B, COX7C, CPEB2, CPEB3, CPQ, CR2, CRACR2B, CREBL2, CREG1, CRISPLD2, CSAD, CSF3R, CSNK1G2, CSRNP1, CST3, CTBP2, CTNND1, CTSA, CTSB, CTSC, CTSD, CTSL, CTTN, CUEDC1, CUTA, CUX1, CX3CR1, CXCL10, CXCL16, CXCL3, CXCR5, CXXC5, CYB5A, CYBB, CYFIP1, CYTH4, DAGLB, DAPP1, DBNL, DCAF12, DCAF12L2, DCAF4, DCLRE1A, DCUN1D1, DDB2, DDX60L, DECR1, DEFB108B, DEFB126, DENR, DESI1, DGAT1, DHRS7B, DIAPH2, DIP2A, DIPK1A, DLGAP5, DLST, DMAC1, DMXL2, DNAAF2, DNAJA4, DNAJB4, DNAJC2, DNASE1L1, DNPEP, DNPH1, DOCK7, DOK3, DOK6, DPCD, DPH3, DPP7, DPP9, DPY19L1, DPY19L3, DPY30, DRC12, DST, DSTYK, DTD1, DTX3, DTYMK, DUSP2, DUSP6, DVL3, DYNC1LI2, DYRK2, DYRK3, E2F2, E2F5, EAF2, ECE1, ECM1, ECSIT, ECT2, EDA2R, EEF1B2, EEF1D, EEF1E1, EEF1G, EEF2, EEIG1, EFHD1, EFHD2, EGF, EGFL7, EGR2, EI24, EIF1AX, EIF1B, EIF3E, EIF3J, EIF3K, EIF5, ELF4, ELL3, ELOB, ELOF1, ELOVL5, EMILIN2, ENO2, ENTPD6, EP300, EPAS1, EPB41, EPB42, EPRS1, EPS8, ERGIC1, ERH, ERMAP, ERV3-1, ESAM, ESRRA, ETFRF1, ETS2, EVI5, EXOC8, EXOSC8, EXPH5, F11R, F12, F13A1, FADS2, FAIM, FAM110A, FAM131A, FAM184A, FAM204A, FAM20C, FAM234A, FAM3D, FAM78B, FANCF, FAS, FAU, FBF1, FBL, FBLN5, FBRS, FBXO10, FBXO32, FBXO34, FBXO7, FBXW2, FCER1G, FCF1, FCHSD2, FCMR, FCN1, FCRL1, FCRL2, FCRL3, FCRLA, FEM1B, FER, FERD3L, FERMT3, FES, FFAR2, FGD2, FGF22, FGL2, FGR, FHDC1, FHOD1, FKBP15, FKBP1A, FKBP1B, FKBP4, FKBP8, FLNA, FLOT2, FLVCR2, FMNL1, FN1, FNDC11, FOLR2, FOXA3, FOXN2, FRMD4B, FRMD8, FRRS1, FRY, FSD1, FSD2, FSIP1, FTH1, FTL, FUBP1, FUNDC1, FUNDC2, FURIN, FUZ, G6PD, GAA, GABARAPL2, GADD45A, GAL, GALC, GALNS, GALNT1, GANC, GAPDH, GAS2L1, GATAD2A, GBA1, GCC2, GCH1, GDF15, GDI1, GFI1B, GFOD1, GFOD2, GGA1, GGPS1, GINS1, GIT2, GJA1, GJA3, GJA4, GLA, GLOD5, GLRX2, GLRX3, GLRX5, GMDS, GMEB2, GNAI2, GNAI3, GNB1, GNG11, GNL3, GNS, GOLPH3L, GP5, GP9, GPALPP1, GPAT4, GPBAR1, GPC4, GPD2, GPN1, GPR107, GPR137, GPR146, GPR160, GPR18, GPR183, GPR20, GPR55, GPRIN2, GPRIN3, GPSM1, GPSM2, GRAMD1A, GRAMD1C, GRAMD4, GRAP, GRB10, GRK2, GRK6, GRN, GRSF1, GSDMD, GSN, GSTCD, GSTO2, GTF2I, GTF3A, GTPBP1, GTPBP2, GUCY1B1, GYG1, GYPA, GZMK, H1-1, H1-5, H2AC25, HACD1, HACD3, HACD4, HADHB, HBA1, HBA2, HBB, HBE1, HBG2, HBM, HCFC1R1, HCK, HDAC11, HDAC2, HDAC5, HDAC6, HDHD3, HEATR5B, HEMGN, HES5, HEXA, HGD, HGF, HGSNAT, HIBCH, HIKESHI, HIP1R, HIVEP2, HK3, HLTF, HMBS, HMGB1, HMGN1, HMMR, HNRNPH2, HPRT1, HPS1, HR, HRH1, HS3ST1, HSDL2, HSP90AB1, HSPB7, HSPD1, HSPE1, HVCN1, HYAL1, HYAL3, IAH1, ICAM4, ICOS, IDO1, IER3, IER5, IFIT1, IFRD2, IFT20, IFT80, IGF2BP3, IHO1, IKBKG, IL12RB1, IL15RA, IL1B, IL1RN, IL21R, IL23A, IL24, IL4I1, IL4R, IL7R, ILF2, ILK, IMMP2L, INKA2, INPP4A, INPP5D, INSIG1, INTS13, IQGAP1, IRAK1BP1, IRGC, IRX3, ISCA1, ISOC2, ITGA2, ITGA2B, ITGA5, ITGAL, ITGAM, ITGB2, ITGB3, ITGB5, ITM2C, JAG1, JAK1, JAK2, JCHAIN, JMY, JOSD2, KANK2, KANSL1, KBTBD8, KCNJ15, KCNMA1, KCNMB1, KCNMB4, KCNN3, KCTD10, KDM1B, KDM4C, KDM8, KHDC1, KIAA0232, KIAA1143, KIF11, KIF14, KIF1B, KIFC1, KLF1, KLF11, KLF15, KLF4, KLF7, KLHDC8B, KLK4, KMO, KNL1, KPNA5, KPNB1, L3MBTL1, LAMB2, LAMP1, LAMP2, LANCL1, LAPTM5, LATS2, LCLAT1, LDB2, LDB3, LDHB, LDLRAD3, LEF1, LGALS3BP, LGALSL, LGMN, LILRA2, LILRA6, LILRB1, LIPE, LIPH, LIPN, LMF1, LMO2, LMO7, LPCAT4, LPL, LRMDA, LRP1, LRRC25, LRRC32, LRRC57, LRRC8A, LRRK2, LSM5, LSM7, LSP1, LST1, LTA4H, LTBP1, LTBR, LVRN, LYN, LYNX1, LYST, LZTFL1, MACROD1, MAD1L1, MAFB, MAFK, MAGEH1, MAGIX, MAIP1, MALSU1, MAP1A, MAP1LC3A, MAP2K7, MAP3K20, MAP3K3, MAP4, MAP4K2, MAPK14, MAPKAPK3, MAPKBP1, MARCKSL1, MBD5, MBD6, MBLAC2, MBNL3, MBOAT1, MCTP2, MDGA2, MDM2, MED15, MED16, MED30, MEFV, MEIOB, MEOX1, MERTK, METTL4, MEX3C, MFGE8, MFSD2B, MGAT1, MGAT5, MID2, MIGA1, MIMS2, MINDY1, MINDY4, MLLT11, MMP11, MMP25, MMRN1, MN1, MNS1, MOB1B, MOGS, MOSPD1, MOSPD2, MPC2, MPHOSPH10, MPIG6B, MRC1, MRNIP, MRPL11, MRPL12, MRPL15, MRPL23, MRPL35, MRPL39, MRPS17, MRPS21, MRPS22, MRPS25, MRPS31, MRPS33, MRTO4, MS4A1, MS4A7, MSH2, MSH3, MSH6, MSTO1, MTERF3, MTF1, MTHFD2L, MTMR3, MTMR4, MTX2, MVB12A, MVP, MXI1, MXRA7, MYBL2, MYC, MYCT1, MYD88, MYH9, MYL10, MYL3, MYL6B, MYL9, MYLK, MYO1F, MYO1G, MYO5A, MYO9B, MYOF, MYORG, MYOZ3, MZB1, NAA15, NABP1, NACC2, NAGA, NAGK, NAP1L5, NAPA, NARS2, NAV1, NBEAL2, NBN, NCKAP1, NCLN, NCOA2, NCOA4, NCSTN, NDFIP1, NDUFAB1, NDUFAF2, NDUFAF4, NDUFB6, NECTIN2, NEDD4L, NEU1, NEURL3, NEXN, NFE2L2, NFIX, NFKBIZ, NGFR, NINJ1, NIT1, NLRP1, NLRX1, NME1, NME2, NOD1, NOD2, NOL4L, NOP53, NOP56, NOSTRIN, NOTCH4, NPC1, NPC2, NPHP1, NPM3, NPRL3, NR2C1, NRGN, NRXN2, NSA2, NSMF, NSUN4, NT5C, NT5C3B, NT5M, NUCB1, NUDT4, NUP62CL, NXT1, OGFOD2, OLFML2A, OPA3, ORAI2, OSGIN1, OTUB2, OXCT1, OXER1, P2RX1, P2RY12, P3H1, P3H2, P4HTM, PABPC1, PACSIN1, PADI2, PADI6, PAIP1, PAIP2, PAIP2B, PALLD, PAQR4, PAQR5, PAQR7, PAQR9, PARD3, PARP1, PARP10, PARVG, PATL2, PATZ1, PAX8, PC, PCDH12, PCK2, PCMTD2, PCNA, PDCD10, PDCD4, PDE5A, PDE7A, PDE8B, PDGFB, PDLIM7, PEA15, PEAK1, PEAR1, PELI2, PES1, PF4V1, PFDN6, PFKFB3, PGA4, PGAM1, PGAP6, PGD, PHAX, PHB1, PHF12, PHF6, PHGDH, PHKA1, PHKA2, PHLDA3, PHLDB3, PHLPP2, PHOSPHO1, PHTF1, PI4KA, PIK3AP1, PIK3C2B, PIK3CB, PIP4K2A, PIP5K1C, PITHD1, PKM, PKN2, PKP4, PLA2G15, PLAGL2, PLCB1, PLCB2, PLD4, PLEC, PLEK, PLEKHG3, PLEKHO1, PLEKHO2, PLOD1, PLPP3, PLS3, PLXNB2, PLXNB3, PMEPA1, PMS1, PNMA1, PNO1, PNOC, PNPLA6, PNRC1, POC1B, POFUT4, POLE3, POLK, POLL, POLR1C, POLR1E, POLR3G, POLR3GL, POU2AF1, POU2F2, POU6F1, PPAT, PPBP, PPFIA4, PPIL1, PPM1A, PPM1K, PPOX, PPP1CC, PPP4R1, PPP6R1, PRAG1, PRDX6, PREX1, PRKAB2, PRKCA, PRKCD, PRKD3, PRKG1, PRKRA, PRMT1, PRPF18, PRPF19, PRPS1, PRRC2A, PRRG2, PRTFDC1, PRXL2A, PSAPL1, PSAT1, PSD3, PSEN1, PSMB10, PSMC2, PSMD9, PSMF1, PSMG4, PSPN, PTAFR, PTCRA, PTGDS, PTGES3, PTGIR, PTGS2, PTK2B, PTMS, PTPN12, PTPN6, PTPN9, PTPRE, PTPRH, PTPRJ, PTPRN, PTS, PTX3, PUM3, PURA, PUS7, PXDC1, PYCARD, PYGB, PYM1, PYURF, QKI, QRSL1, RAB11B, RAB1B, RAB23, RAB24, RAB27B, RAB3A, RAB5A, RAB7A, RABGAP1, RAD50, RAF1, RAI1, RAN, RANBP1, RANGRF, RAP1A, RAP1GAP2, RAP2B, RAPSN, RARA, RASA3, RASAL2, RASGEF1B, RASSF5, RBCK1, RBPMS2, RBX1, RCVRN, RELCH, RENBP, REP15, RETREG1, RETSAT, RFC3, RFX8, RGCC, RGL2, RGS18, RGS19, RGS8, RHAG, RHBDF2, RHCE, RHOC, RHOG, RHOQ, RIN3, RIOK3, RMND5A, RMP64, RNASE3, RNASE6, RNASEH2B, RNASEH2C, RNF10, RNF11, RNF14, RNF144B, RNF152, RNF38, RNH1, RNMT, ROMO1, ROPN1L, RPA3, RPF2, RPGR, RPL10, RPL10A, RPL10L, RPL12, RPL13A, RPL15, RPL17, RPL18, RPL18A, RPL19, RPL22, RPL23A, RPL24, RPL26, RPL27, RPL27A, RPL28, RPL29, RPL3, RPL30, RPL31, RPL32, RPL35, RPL35A, RPL36AL, RPL39, RPL41, RPL5, RPL6, RPL7, RPL7A, RPL8, RPL9, RPLP0, RPLP1, RPLP2, RPS10, RPS11, RPS12, RPS13, RPS14, RPS15, RPS17, RPS18, RPS2, RPS20, RPS21, RPS23, RPS24, RPS25, RPS27A, RPS27L, RPS28, RPS29, RPS3, RPS4X, RPS5, RPS7, RPS8, RPSA, RPUSD2, RRAS, RRAS2, RREB1, RRP15, RSF1, RSPH3, RSPH6A, RTN1, RTN2, RTN4, RTN4RL2, RTP5, RUFY3, RUNX1, RUVBL1, RWDD3, S100A13, SAG, SAMD4B, SASH1, SAT1, SCARB1, SCARB2, SCIMP, SCIN, SDHC, SDSL, SEC14L1, SEC14L4, SEC14L5, SEL1L, SEL1L3, SELENOF, SELENOK, SELENOP, SELENOV, SELENOW, SELP, SELPLG, SEMA4A, SEMA4D, SENP3, SERF2, SERPINE1, SESN3, SESTD1, SET, SETD9, SF3A2, SFXN3, SFXN5, SGO2, SGTB, SH3BP2, SH3BP4, SH3YL1, SHKBP1, SHROOM3, SIAE, SIGLEC12, SIGLEC9, SIRPB2, SIRT2, SIVA1, SKA2, SKAP1, SKAP2, SKP2, SLA2, SLAIN1, SLC11A1, SLC11A2, SLC12A2, SLC14A1, SLC15A2, SLC15A3, SLC16A1, SLC22A4, SLC25A11, SLC25A29, SLC25A38, SLC25A39, SLC25A42, SLC25A46, SLC25A52, SLC29A1, SLC30A7, SLC35F2, SLC37A2, SLC38A12, SLC39A13, SLC39A3, SLC40A1, SLC43A1, SLC44A4, SLC46A2, SLC47A1, SLC48A1, SLC51A, SLC5A10, SLC6A4, SLC6A6, SLC71A2, SLC75A1, SLC7A7, SLC8A1, SLCO4C1, SLFN12, SLK, SMAP1, SMARCAD1, SMC6, SMCO4, SMDT1, SMG6, SMIM1, SMIM3, SMIM43, SMIM8, SMOX, SMPDL3A, SNAP23, SNAPC1, SNCA, SNRNP27, SNRPD1, SNRPD2, SNRPD3, SNRPE, SNRPG, SNX19, SNX20, SNX25, SNX4, SOD1, SORBS1, SOX5, SOX6, SP140, SPA17, SPARC, SPATS2, SPDL1, SPI1, SPICE1, SPN, SPNS1, SPOCK2, SPPL3, SPR, SPRY1, SPTLC2, SQSTM1, SRC, SRCIN1, SREBF1, SREK1IP1, SRF, SRPK3, SSH2, SSH3, SSPN, ST13, STAM2, STAMBPL1, STAP1, STARD8, STAT3, STAT5A, STAU2, STING1, STK24, STMN1, STON2, STRADB, STRBP, STX11, STX16, STX3, STXBP2, STXBP4, STXBP5, SUCNR1, SULT1A3, SULT2B1, SUSD6, SUZ12, SVBP, SVIL, SVOPL, SWAP70, SYNE1, SYNGR4, SYPL1, SYTL4, TAMM41, TANGO2, TAOK3, TAPBP, TAPBPL, TAX1BP3, TBC1D1, TBC1D13, TBC1D14, TBC1D17, TBC1D2, TBC1D8, TBC1D9B, TBCK, TBL1X, TBXA2R, TBXAS1, TCAF2, TCEAL1, TCF12, TCF3, TCF4, TCF7, TCF7L2, TCIRG1, TCP11L2, TECTA, TENT5A, TENT5C, TESC, TET2, TEX10, TFB2M, TFCP2L1, TFDP2, TFPI, TFR2, TGFB1, TGFB1I1, TGOLN2, THAP2, THBD, THEM6, THG1L, THNSL2, TIMM8B, TIMP1, TIMP3, TJP2, TK2, TLE5, TLR4, TLR9, TM6SF1, TM9SF4, TMCC2, TMED5, TMEM106A, TMEM129, TMEM140, TMEM144, TMEM14B, TMEM14C, TMEM156, TMEM179B, TMEM183A, TMEM185A, TMEM200B, TMEM216, TMEM220, TMEM222, TMEM231, TMEM234, TMEM243, TMEM25, TMEM255A, TMEM263, TMEM39B, TMEM51, TMEM62, TMEM91, TMIGD2, TMLHE, TMOD1, TMPPE, TNF, TNFAIP2, TNFRSF10B, TNFRSF14, TNFRSF17, TNFRSF1B, TNFRSF21, TNFSF13, TNFSF4, TNK2, TNPO1, TNRC6B, TOB1, TOM1, TOP2A, TOX2, TP53INP1, TP63, TPD52, TPM1, TPM3, TPT1, TRA2B, TRAF3, TRAFD1, TRAK2, TREML1, TREX1, TRIB2, TRIB3, TRIM10, TRIM13, TRIM25, TRIM36, TRIM41, TRIM5, TRIM58, TRIM59, TRIT1, TRPM2, TRPM7, TSC22D1, TSC22D4, TSEN2, TSGA10IP, TSPAN10, TSPAN7, TSPO2, TTC7B, TTYH3, TUBA8, TUBB1, TUBGCP4, TUSC3, TWNK, TXNIP, TXNRD1, TYK2, TYMP, TYMS, UBA1, UBA2, UBA52, UBA7, UBALD1, UBB, UBE2C, UBE2H, UBE2I, UBE2O, UBE2S, UBE2T, UBE4A, UBFD1, UBN1, UBR2, UCK2, UCN2, ULK2, UNC13D, UNC5B, UPF2, UQCRH, URB1, USP13, USP2, UTP11, UTP25, VAMP3, VAMP8, VASP, VBP1, VCF1, VCL, VDR, VEGFB, VILL, VIM, VMP1, VNN1, VPS33A, VSIG1, VSIR, VWF, WARS1, WAS, WASHC4, WDFY3, WDFY4, WDR13, WDR3, WDR37, WDR83OS, WDSUB1, WNK1, WNT11, WNT3A, WRN, WSCD1, WWP2, WWTR1, XG, XK, XKRX, XPO7, XRCC2, YAE1, YJEFN3, YOD1, YWHAQ, YWHAZ, ZBTB32, ZBTB44, ZDHHC7, ZFAND3, ZFP36, ZG16, ZKSCAN5, ZMAT2, ZMAT3, ZMYND10, ZMYND15, ZNF106, ZNF219, ZNF22, ZNF32, ZNF367, ZNF395, ZNF48, ZNF503, ZNF518A, ZNF532, ZNF541, ZNF573, ZNF579, ZNF620, ZNF639, ZNF646, ZNF655, ZNF703, ZNF827, ZNF84, ZNF92, ZNHIT3, ZNRF3, ZWILCH, ZYX

Column: 12864_2023_9230_MOESM3_ESM.xlsx-Day7_genes-Symbol
Caption: in PANTHER database. The results of our analyses are listed (in Supplementary data table **3**)  Additional file 3: Supplementary data table 3. Differentially expressed genes by day
Genes (1360): ABCA5, ABCA7, ABCB9, ABHD3, ABHD4, ABHD8, ABR, ACAA1, ACIN1, ACKR1, ACKR2, ACSL1, ACSL4, ACSL6, ACSM3, ACTN4, ADAM17, ADAM23, ADAM28, ADAMTSL4, ADCY1, ADD2, ADGRG6, ADIPOR1, AEBP1, AFF4, AGFG1, AGK, AGL, AGO3, AGO4, AGXT, AHCYL1, AHSP, AIM2, AK1, AK2, AKAP13, AKAP17A, AKTIP, ALAS2, ALG6, ALKBH7, ALOX5, AMFR, ANAPC16, ANGPT1, ANKFY1, ANKRD11, ANKRD13A, ANKRD13D, ANKRD6, ANLN, ANTXR2, AP1S1, AP3M2, APAF1, APBB3, APH1A, APOBR, APPL2, AQP1, ARAP1, ARAP2, ARF6, ARFGAP1, ARHGAP11A, ARHGAP19, ARHGAP27, ARHGAP4, ARHGEF11, ARHGEF12, ARHGEF7, ARL4A, ARMC12, ARMC8, ASB1, ASCC2, ASCC3, ASF1A, ASIC4, ATAD2B, ATG16L1, ATG4A, ATOSB, ATP11A, ATP13A1, ATP1A3, ATP23, ATP2A2, ATP2B4, ATP5F1E, ATP5ME, ATP5MK, ATP5PD, ATP5PF, ATP6V1A, ATP6V1B2, ATP6V1E1, ATP6V1F, ATP9A, ATR, ATXN1L, ATXN7, ATXN7L2, B4GALT1, B4GALT4, B4GALT6, BABAM1, BACE2, BANF1, BANK1, BARHL1, BAZ1B, BAZ2B, BBS7, BCCIP, BCL11A, BCL2, BCL2L1, BCL7A, BCL7C, BCLAF3, BDP1, BEND5, BEND7, BIN3, BIRC6, BLK, BLNK, BLOC1S1, BLVRB, BNIP3L, BOD1L1, BORCS5, BORCS6, BRAP, BRD1, BRICD5, BSG, BTBD8, BTF3, BTF3L4, BTG1, BTG3, C1D, C1QL1, C2CD4C, C3AR1, C5AR1, C5AR2, CA2, CAB39L, CALCOCO1, CALY, CAMTA2, CAPN5, CARHSP1, CARMIL3, CASP10, CASTOR1, CAT, CATSPERG, CATSPERZ, CBARP, CBLL1, CC2D2B, CCDC134, CCDC15, CCDC150, CCDC154, CCDC17, CCDC183, CCDC34, CCDC47, CCDC88B, CCHCR1, CCL1, CCNA2, CCND2, CCNDBP1, CCNE2, CCNI, CCNP, CD19, CD1C, CD22, CD300LG, CD40, CD52, CD70, CD72, CD79A, CD79B, CD9, CD99L2, CDC26, CDC50A, CDC7, CDCA3, CDH23, CDH26, CDHR5, CDK16, CDK4, CDK6, CDKL1, CDKN1A, CDKN2B, CDS2, CDT1, CEACAM5, CEND1, CENPU, CENPV, CEP20, CEP55, CETN2, CFLAR, CHAF1A, CHD2, CHD7, CHRNB2, CIRSR, CISH, CIT, CKAP4, CKAP5, CLASRP, CLDN3, CLEC16A, CLEC1A, CLEC2B, CLEC4D, CLEC7A, CLIC2, CLIC3, CLIC5, CLN3, CLPS, CLPTM1, CLPX, CMTM8, CNIH2, CNOT4, COL1A2, COL4A4, COL6A2, COMMD6, COMMD8, COPA, CORO2A, COX14, COX7B, COX7C, COX8A, CPA3, CPEB2, CPEB3, CRACR2B, CREBL2, CREG1, CRISPLD2, CRLF2, CRTAC1, CSAD, CSF2, CSGALNACT2, CSNK1A1L, CSTB, CTSD, CUEDC1, CUTA, CXCL10, CXCR5, CXXC5, CYB5A, CYBB, CYTH1, DAD1, DAGLB, DAP, DAPK3, DCAF12, DCAF12L2, DCLRE1A, DCST2, DCUN1D1, DDB1, DDB2, DECR1, DEDD2, DEF8, DEFB126, DEPDC5, DES, DEXI, DHPS, DHX33, DIAPH2, DIP2B, DKKL1, DLST, DMXL2, DNAI3, DNAJB4, DNAJC3, DNASE1L3, DNMT1, DNPH1, DOC2A, DOCK10, DOK5, DONSON, DPH3, DPP4, DPY19L3, DPYSL5, DTL, DYNC1H1, DYNLL1, DYNLRB1, DYNLRB2, E2F5, E2F7, E2F8, EAF2, ECE1, EDA2R, EEF1D, EEF1G, EEF2, EFNA3, EI24, EIF1B, EIF3E, EIF3H, EIF3K, EIF4A2, EIF5, ELK1, ELL, ELOB, ELOF1, EME1, ENPP4, ENSA, ENTPD3, ENTPD4, EOGT, EPB41, EPB42, EPG5, EPHB6, EPHX1, EPRS1, ERCC6L2, ERGIC1, ERICH2, ERMAP, ESPL1, ETNK1, F12, FAM156B, FAM193B, FAM204A, FAM219B, FAM3D, FAM78B, FAM89B, FAN1, FANCC, FAR2, FAS, FAU, FAXDC2, FBL, FBXL6, FBXO7, FBXW2, FCER1A, FCGR1A, FCMR, FCRL1, FCRL2, FCRLA, FEM1B, FERD3L, FGF17, FHDC1, FHOD1, FKBP1A, FKBP4, FKBP8, FLNB, FLVCR2, FMNL1, FNDC3A, FNIP2, FOXM1, FOXO4, FRMD4A, FRMD4B, FRRS1, FRY, FSD1, FSD2, FTH1, FTL, FUBP1, FUNDC2, FZD2, FZD9, GAA, GABARAP, GABARAPL1, GABARAPL2, GAL3ST3, GATA1, GCC2, GCK, GDF5, GDF7, GFER, GFOD2, GGACT, GGPS1, GHR, GID8, GINS4, GIPC3, GIT2, GJA3, GJB3, GJD3, GJD4, GLRX5, GLTPD2, GLUL, GMDS, GMPR, GNA15, GNPAT, GNS, GOLGA2, GOLGB1, GOLIM4, GPBAR1, GPC4, GPD2, GPR107, GPR146, GPR160, GPR183, GPR27, GPR55, GPR84, GPSM1, GPX4, GRAMD1A, GRAMD1C, GRAP, GRAP2, GRIK4, GRIN1, GRINA, GSDMD, GSTO2, GSTT1, GTF2E1, GTF2H4, GTF2I, GXYLT1, GYPA, H2AC25, H2BC11, H2BC12, H2BC14, H2BC9, HACL1, HADHB, HAMP, HAPLN2, HARBI1, HBA1, HBB, HBM, HCFC1R1, HDAC1, HDAC11, HEATR5B, HELLS, HELZ, HEMGN, HES2, HES4, HGD, HID1, HIPK1, HIVEP3, HK3, HMBS, HMGB1, HMGB2, HMMR, HMOX2, HNRNPH2, HOOK3, HOXA3, HOXC4, HPD, HR, HS3ST1, HS3ST6, HSDL2, HSPB7, HUWE1, HVCN1, HYAL3, HYCC1, HYOU1, ICAM4, IER5, IFIT1, IFRD2, IFT20, IGF2, IGF2BP2, IKBKG, IKZF3, IKZF4, IL10, IL12RB1, IL21R, IL2RA, IL4R, IMMP2L, IMPA2, INCA1, INKA2, INPP5D, INPP5F, INPPL1, INSYN2A, INTS2, IQGAP2, IQSEC1, IRGC, ISCA1, ISOC2, ITGA4, ITGAL, ITGAM, ITGAV, ITGB1BP2, ITGB2, ITLN1, ITSN1, JAK1, JAK3, JDP2, JOSD2, KANK2, KASH5, KBTBD3, KBTBD8, KCNC2, KCNIP3, KCNJ15, KCNMB4, KDM4B, KDM8, KHDC1, KIAA0232, KIAA1143, KIAA1328, KIAA1549, KIF1B, KIF7, KLF1, KMT2A, KMT2C, KNTC1, KPNA4, KRT79, LARP1B, LATS2, LCN2, LDB2, LDLRAD3, LGR4, LINS1, LIPE, LLGL2, LNP1, LNPEP, LPCAT2, LPCAT4, LPIN2, LRP1, LRPAP1, LRRC15, LRRC40, LRRC57, LRRC73, LRRC8A, LRRCC1, LRRK2, LSM12, LVRN, LYST, MACF1, MACO1, MACROH2A2, MAF1, MAFB, MAFK, MAP1LC3B, MAP1S, MAP4, MAPK11, MAPK14, MAPK8, MAPK8IP3, MAPKBP1, MARCKSL1, MARK4, MAX, MBNL3, MCM2, MCM3, MCM4, MCM5, MDC1, MDGA2, MDM2, MDN1, MEA1, MED1, MED16, MED24, MEIOB, MEIS1, MELK, METTL5, MFGE8, MGA, MGAT5, MGLL, MICAL1, MIMS2, MINDY3, MKI67, MMP11, MMP19, MMP9, MNS1, MOB1B, MOGS, MOSPD1, MOSPD2, MPC2, MPP1, MPZL1, MRAS, MRC1, MRPL12, MS4A1, MSANTD4, MSI2, MT-ATP6, MT-ATP8, MT-CO2, MT-CO3, MT-CYB, MT-ND1, MT-ND2, MT-ND4, MT-ND4L, MT-ND5, MTCH2, MTCP1, MTG2, MTMR4, MTOR, MVP, MXD3, MXI1, MYADM, MYB, MYBL1, MYC, MYCL, MYH9, MYL1, MYL11, MYL4, MYLIP, MYO1G, MYO5A, MYO9A, MYOF, MYSM1, MZT2B, NABP1, NACC2, NAP1L5, NARF, NAV1, NBEAL2, NBN, NCAPG2, NCBP1, NCF1, NCKAP1L, NCOA4, NCOA7, NCOR1, NDUFA1, NDUFA2, NDUFAF2, NDUFB11, NEDD4L, NEK4, NFAT5, NFE2, NFE2L2, NFIX, NFKBIZ, NGRN, NHERF2, NISCH, NIT1, NKTR, NKX2-8, NLRX1, NME2, NOD2, NOP53, NOSTRIN, NOTCH2, NPHP3, NPM3, NPRL3, NRF1, NRXN2, NSA2, NSD2, NSMF, NT5C2, NUDT4, NUP58, NXT1, OAZ1, OLFML2A, OPA3, OSBPL3, OSBPL7, OSGIN1, OST4, OSTM1, OTUB2, P2RY6, P3H2, P4HTM, PABPC1, PACRG, PACSIN2, PADI2, PAIP2, PAIP2B, PAK4, PALM2AKAP2, PAN3, PAQR4, PAQR9, PARP4, PATZ1, PAX7, PAXBP1, PCDH12, PCGF2, PCMTD1, PCNA, PCNX4, PCSK1N, PDCD1, PDCD10, PDE4A, PDE6G, PDE7A, PDPK1, PEA15, PES1, PFDN5, PFDN6, PFKFB3, PFKM, PGA4, PGGT1B, PHF21A, PHKA2, PHLDA3, PHLPP2, PHOSPHO1, PHTF1, PICALM, PIH1D1, PIK3AP1, PIK3R3, PIP4K2A, PIP5K1B, PITHD1, PKM, PKMYT1, PKN2, PKP4, PLA2G15, PLAUR, PLCB2, PLCD1, PLCL2, PLEC, PLK1, PLSCR1, PMEPA1, PNOC, PNRC1, POC1B, POGLUT2, POLA1, POLE3, POLI, POLQ, POLR1D, POLR1E, POLR2F, POLR2I, PPFIA4, PPIG, PPM1A, PPM1K, PPOX, PPP1R15A, PPP1R37, PRAG1, PRDM1, PRDM11, PRDX2, PRDX6, PREX1, PRG3, PRKCA, PRKCH, PRKCQ, PRKRA, PRMT1, PRPF18, PRPF19, PRPH2, PRPS1, PRR14L, PRRC2B, PRRC2C, PRSS22, PSD4, PSEN2, PSMD4, PSMD9, PTBP1, PTGER2, PTGES3, PTGS2, PTK2, PTMS, PTPRH, PTRH2, PTTG2, PYGL, PYURF, RAB11B, RAB30, RAB35, RAB40AL, RAB5A, RAB5C, RAB6B, RABGAP1L, RABGGTB, RABL2B, RAD23A, RAD50, RAD54L, RALGAPA2, RALGPS1, RAP1A, RAP1GAP2, RAP2A, RAP2B, RASD1, RASSF1, RAVER2, RBL2, RBM12, RBM12B, RBM23, RBM33, RBM38, RBX1, RECQL4, RELCH, RETSAT, RFX3, RFX7, RGL2, RGS10, RHBDD1, RHBDF2, RHCE, RHOD, RIOK3, RLF, RMI1, RMND5A, RMP64, RNASEH2C, RND1, RNF10, RNF11, RNF14, RNF152, RNF167, RNF5, ROMO1, ROPN1B, RPGR, RPL10, RPL10A, RPL10L, RPL12, RPL13A, RPL15, RPL17, RPL18, RPL18A, RPL19, RPL22, RPL23A, RPL24, RPL26, RPL27, RPL27A, RPL28, RPL29, RPL3, RPL30, RPL31, RPL32, RPL35, RPL35A, RPL36AL, RPL37, RPL39, RPL4, RPL41, RPL5, RPL6, RPL7, RPL7A, RPL8, RPL9, RPLP0, RPLP1, RPLP2, RPS10, RPS11, RPS12, RPS13, RPS14, RPS15, RPS16, RPS17, RPS18, RPS2, RPS20, RPS21, RPS23, RPS24, RPS25, RPS26, RPS27, RPS27A, RPS27L, RPS28, RPS29, RPS3, RPS4X, RPS5, RPS6KA1, RPS6KA3, RPS6KC1, RPS7, RPS8, RPS9, RPSA, RREB1, RRP12, RSF1, RUNX1, RWDD3, S100A13, S100A16, S100A5, S100A8, SAG, SASH1, SBDS, SCAF8, SCG5, SCIN, SCRN3, SDE2, SDHC, SEC14L3, SEC16A, SEC61A1, SEC61A2, SEL1L, SELENBP1, SELENOK, SELENOM, SEMA4B, SENP3, SERPINE1, SESN3, SESTD1, SETD9, SETX, SF3A2, SFPQ, SGTB, SHKBP1, SHPRH, SIPA1L1, SLC11A2, SLC13A4, SLC14A1, SLC16A1, SLC16A10, SLC16A11, SLC22A4, SLC25A11, SLC25A15, SLC25A29, SLC25A38, SLC25A39, SLC25A42, SLC25A51, SLC25A52, SLC26A8, SLC29A1, SLC2A1, SLC35A2, SLC35D4, SLC35F6, SLC39A12, SLC39A9, SLC43A1, SLC44A4, SLC46A2, SLC48A1, SLC4A2, SLC51B, SLC6A6, SLC71A2, SLC7A1, SLCO4A1, SLCO4C1, SLFNL1, SLK, SMAD2, SMAP1, SMC4, SMC5, SMDT1, SMG1, SMG6, SMG7, SMIM5, SMYD5, SNCA, SNN, SNRPD2, SNURF, SNX15, SNX19, SORBS3, SOS2, SOX5, SOX6, SP4, SPAG5, SPAG9, SPATA2L, SPC24, SPECC1, SPIN1, SPIN3, SPN, SPNS1, SPPL2A, SPR, SPRR1B, SPTBN4, SPTLC2, SRBD1, SREBF1, SRSF2, SRXN1, SSBP2, SSH2, SSH3, SSPN, SSU72, ST13, STAP1, STARD4, STAT5A, STING1, STRADB, STXBP2, STXBP4, STXBP5, SULF1, SUPT4H1, SVBP, SVOPL, SWAP70, SYF2, SYNE1, SYNE2, SYNE3, SYNJ1, SYNPO, SYNPO2L, SYTL2, SZRD1, TAC1, TACC3, TAGLN2, TAL1, TALDO1, TAOK2, TAPBP, TBC1D13, TBC1D17, TBC1D8, TBCK, TCF12, TCF3, TCF4, TCHH, TCIRG1, TCP11L2, TECTA, TEKT1, TEKT2, TENT5C, TESC, TESPA1, TET2, TEX35, TFDP1, TFDP2, TFPI, TFR2, TGFBR3, THAP11, THBS4, TIGAR, TIGD1, TIMELESS, TIMM8B, TIPARP, TK1, TLE1, TLR10, TLR4, TLR5, TLR9, TMC4, TMCC2, TMEM14B, TMEM14C, TMEM167B, TMEM175, TMEM183A, TMEM186, TMEM200B, TMEM238, TMEM258, TMEM39B, TMEM42, TMEM51, TMEM87A, TMEM87B, TMEM9, TMIGD2, TMLHE, TMOD1, TMPPE, TMTC4, TNFRSF10B, TNFRSF1B, TNFSF4, TNK2, TNNT2, TNPO1, TNRC6C, TOMM6, TOP2A, TOX2, TP53INP1, TPD52, TPM1, TPT1, TPX2, TRAK1, TRAK2, TRAPPC3, TRIM10, TRIM13, TRIM22, TRIM3, TRIM41, TRIM5, TRIM55, TRIM58, TRIM59, TRIM7, TRIP12, TRIR, TRMT112, TRPC4AP, TRPM2, TSACC, TSC22D3, TSHZ3, TSLIG3B, TSPAN10, TSPAN4, TSPAN7, TSPO2, TTC1, TTC39B, TTLL5, TUBA4A, TUSC2, TWIST2, TXNDC11, TYMP, TYMS, TYROBP, UBA52, UBA6, UBA7, UBALD1, UBALD2, UBB, UBE2I, UBE2O, UBE3C, UBFD1, UBL7, UBR2, UBR4, UBXN11, UCN3, UFC1, UFSP1, UGGT1, UHRF1, UNC13D, UNC5B, UPF1, UPP1, UQCR11, URB1, UROS, USP15, USP2, USP54, UTF1, UXT, VCF1, VCL, VCPKMT, VEGFB, VILL, VMA21, VMP1, VNN1, VPS13A, VPS13D, VWA1, WASHC4, WBP2, WDFY3, WDHD1, WDR11, WDR13, WDR37, WDR62, WDR83OS, WFDC2, WNT11, WSCD1, WWP2, XK, XKRX, XPO7, XPR1, XRCC5, YIPF3, YJEFN3, YOD1, YPEL3, ZBTB38, ZBTB44, ZFAND3, ZG16B, ZGRF1, ZHX1, ZKSCAN5, ZMAT2, ZMAT3, ZMIZ1, ZNF106, ZNF165, ZNF215, ZNF224, ZNF32, ZNF367, ZNF395, ZNF449, ZNF48, ZNF485, ZNF503, ZNF532, ZNF607, ZNF646, ZNF655, ZNF7, ZNF717, ZNF75A, ZNF782, ZNF81, ZNF836, ZSWIM5, ZSWIM8
